Paper: PMC10903096
Source: Rummagene, which extracts columns of genes from supplementary tables. Genes are given as human symbols even where the study used another organism, and not in the table's order.

Column: main.nxml-Table_1-Gene_s
Genes (9): PDHA1, BTD, NAXD, NAXE, ACAD9, HPDL, HLCS, SLC19A3, TPK1
